Source: Rummagene, which extracts columns of genes from supplementary tables. Genes are given as human symbols even where the study used another organism, and not in the table's order.

Genes (9): ATG10, CATSPER3, CSRNP3, IKZF3, LRP1B, MYOM1, RDH11, RNF115, SMARCAL1
Column: 10388_2019_Article_660.nxml--Name_of_gene
Caption: Of the genes, such as UGT**2**  Up-regulated genes in ESCC-DR obtained by arrayCGH analysisMYOM1IKZF3LRP1BCATSPER3RDH11CSRNP3UGT2BATG10RNF115SMARCAL1

Paper: PMC6592968
